Paper: PMC5750474
Source: Rummagene, which extracts columns of genes from supplementary tables. Genes are given as human symbols even where the study used another organism, and not in the table's order.

Column: emm2017209a.nxml--Gene
Caption: Consequently, we identified the seven SNVs as genetic variants that confer susceptibility to hypertension (**Table 2**)  Seven candidate SNVs showing significant associations with the clinical parameters associated with hypertension12q24.11BRAPACAD10ALDH2HECTD4COL6A5
Genes (13): ACAD10 ALDH2 AS3MT BRAP CNNM2 COL6A5 DPH6 HECTD4 NT5C2 OPTN OSM RYR2 SLC34A2

Column: emm2017209a.nxml--Gene_or_locus
Genes (5): ACAD10 ALDH2 BRAP COL6A5 HECTD4
